Paper: PMC6072200
Gene lists read by software from the paper's tables and supplementary files (Rummagene). Names were converted to human gene symbols, whatever the organism studied; row order is not kept.

Column: mmr-18-02-2027.nxml--Gene
Caption: pathogenic alleles by four online prediction tools, including Polyphen-2, SIFT, Mutation Taster and FATHMM-MKL (**Table II**)  In silico analysis of sequence variants demonstrated by whole-exome sequencing in the embryos from cases of missed abortionLIASPADI6ATE1INTS1PIKFYVERAC1SCARB1OTX2BPTFCREBBPHSF1NF1PTCH1RAPGEF2RGS14TRIM28PTPRBDIDO1KIF16BZNF568FAM208AKAT2AKDM1ALDB1NOTCH1POGLUT1CDH5GAS1DLX3SALL4SRRTVPS26A
Genes (32): ATE1, BPTF, CDH5, CREBBP, DIDO1, DLX3, GAS1, HSF1, INTS1, KAT2A, KDM1A, KIF16B, LDB1, LIAS, NF1, NOTCH1, OTX2, PADI6, PIKFYVE, POGLUT1, PTCH1, PTPRB, RAC1, RAPGEF2, RGS14, SALL4, SCARB1, SRRT, TASOR, TRIM28, VPS26A, ZNF568
